Paper: PMC5077985
Gene lists read by software from the paper's tables and supplementary files (Rummagene). Names were converted to human gene symbols, whatever the organism studied; row order is not kept.

Column: oncotarget-07-31907-s002.xls-DKMG-Unnamed_6
Caption: 408 genes commonly associated with cancer, using Comprehensive Cancer Panel on Ion Torrent PGM (**Sup.Table.1**)
Genes (275): ABL1, ABL2, ADAMTS20, ADGRA2, ADGRB3, ADGRL3, AFF1, AFF3, AKAP9, AKT1, AKT2, ALK, APC, AR, ARID1A, ARID2, ARNT, ASXL1, ATF1, ATM, ATR, ATRX, AURKA, AURKB, AXL, BCL10, BCL2, BCL2L2, BCL6, BCL9, BCR, BIRC2, BIRC5, BLM, BLNK, BMPR1A, BRAF, BRD3, BTK, BUB1B, CARD11, CBL, CCND1, CCND2, CCNE1, CD79B, CDH1, CDH11, CDH2, CDH20, CDH5, CDK12, CDK4, CDK6, CHEK1, CIC, CILK1, CMPK1, COL1A1, CRBN, CRTC1, CSF1R, CSMD3, CYP2D6, DAXX, DCC, DDB2, DDR2, DICER1, DNMT3A, DPYD, DST, EGFR, EML4, EP300, EP400, EPHA7, EPHB1, EPHB4, EPHB6, ERBB2, ERBB3, ERBB4, ERCC1, ERCC4, ERCC5, ERG, ESR1, ETV1, ETV4, EXT1, EXT2, FANCA, FANCD2, FANCF, FANCG, FGFR1, FGFR2, FGFR3, FGFR4, FLCN, FLI1, FLT1, FLT3, FLT4, FN1, FZR1, G6PD, GATA2, GNA11, GNAS, GRM8, GUCY1A2, HIF1A, HNF1A, HSP90AA1, HSP90AB1, IDH2, IGF1R, IGF2R, IKBKB, IKBKE, IKZF1, IL21R, IL7R, IRS2, ITGA10, ITGA9, ITGB2, ITGB3, JAK2, JAK3, KAT6A, KDR, KEAP1, KIT, KMT2C, KNL1, KRAS, LAMP1, LIFR, LPP, LRP1B, LTF, LTK, MAF, MAGEA1, MAGI1, MALT1, MAML2, MAP2K2, MAP3K7, MARK1, MARK4, MBD1, MDM2, MDM4, MEN1, MET, MITF, MLH1, MMP2, MRE11, MSH6, MTOR, MTR, MTRR, MUC1, MUTYH, MYCL, MYH11, MYH9, NBN, NCOA1, NCOA4, NF1, NFKB1, NFKB2, NIN, NLRP1, NOTCH1, NOTCH2, NOTCH4, NSD1, NTRK1, NTRK3, NUMA1, NUP214, NUP98, PAK3, PARP1, PAX3, PAX5, PAX8, PBRM1, PDE4DIP, PDGFB, PDGFRA, PDGFRB, PER1, PGAP3, PIK3C2B, PIK3CA, PIK3CB, PIK3CG, PIK3R1, PIK3R2, PKHD1, PLCG1, PLEKHG5, PML, PMS2, POT1, POU5F1, PPP2R1A, PTCH1, PTEN, PTGS2, PTPRD, PTPRT, RAD50, RALGDS, RB1, RECQL4, RET, RNASEL, RNF213, ROS1, RPS6KA2, RRM1, RUNX1, SBDS, SDHA, SDHB, SEPTIN9, SETD2, SF3B1, SGK1, SMARCA4, SMARCB1, SMO, SRC, STK11, STK36, SUFU, SYK, SYNE1, TAF1L, TAL1, TCF12, TCF3, TCF7L1, TCL1A, TET1, TGM7, THBS1, TIMP3, TNFAIP3, TNK2, TP53, TPR, TRIM24, TRIM33, TRIP11, TRRAP, TSC1, TSC2, TSHR, UBR5, WRN, WT1, XPA, XPC, XPO1, ZNF521
